Paper: PMC7158131
Source: Rummagene, which extracts columns of genes from supplementary tables. Genes are given as human symbols even where the study used another organism, and not in the table's order.

Column: 40659_2020_282_MOESM3_ESM.xlsx-number_exonic_mutations-S3_Appendix_Exonic_mutations_in_Chilean_GBC_cell_lines
Caption: mutations in at least 10% of primary GBC tumors are expected in ten genes: TP5**3**  Additional file 3. Exonic mutations in Chilean GBC cell lines
Genes (287): GANAB ZSWIM7 TDRD7 SPACDR AP3B1 MROH1 ALMS1 SOWAHC ZNF107 TSHZ1 EFL1 RECQL5 MAP3K10 NDRG2 N4BP2 TRIM38 NBPF12 ARHGAP8 PPP4R3A WDFY3 NBPF1 SLC2A3 GAB1 FARSB ANKMY1 EXOSC6 MAP7D3 PLS3 MMADHC TUBGCP2 WASHC2A MIOS RUFY2 POMGNT2 AHCTF1 NUP37 TOP2A PARG ORC2 GCNT1 SPTAN1 ADCK5 RALA TMEM87B NSMCE4A WASHC1 MED21 DYRK1A PHAX MEPCE RICTOR SPSB1 CAPRIN2 NDOR1 DUSP6 PCMTD1 LMAN1 VIRMA KHDC4 DDX21 INPP5B C6orf132 ROCK1 NBPF9 PRPF38B SLC2A12 NLK TPX2 ZNF254 ZFX ZHX1 NEK9 GNE GOLGA6L9 PRC1 CASP8AP2 MOCS2 FCGRT ZNF189 ZNF669 HLA-E FOXP1 NIPBL ADAM17 FAM171B POM121 SANBR USPL1 HTT IDI2 ZBED6 IQGAP1 HEATR1 ANKRD54 ATRX PHF21A DPAGT1 MIS12 HLA-C MUC16 ASNSD1 PLEKHH1 BORCS8 KMT2A NOP14 PDCD2L ZNF587B NBPF19 SUMF2 SHCBP1 FKBP11 PPP4R3B NF1 GPRIN2 RC3H2 IRF2BPL POGLUT2 HAPLN3 GABBR2 ZNF800 ARHGEF35 SLC2A14 C14orf93 TTC8 ABCC5 DNAJB4 PNMA6A DDX11 ZSCAN12 FNIP1 LBR SLC35D4 ZBTB35 KRT20 SLC35G2 SUPV3L1 PREPL MIA3 SMC5 NBPF26 LLGL2 DYNLL2 ARFGEF1 DHX57 HNRNPA1L2 RSF1 EXO5 NPIPB13 HERC3 LRRC27 CAMSAP2 NR1H4 TOX CLRN3 ITGB1BP1 ATP11B SELENOP POLR2A MGA CDH12 KLHL18 OSTM1 MMP9 DENND10 SCAF8 MTUS1 CIAPIN1 TMX1 CEP295 EIF5B LAMP1 NBPF10 SSTR2 BPNT1 BTBD7 RHOA POC5 ZNF691 TRMT2B N4BP2L2 NEIL1 PDPK1 WASHC2C STX10 LRRC41 ST14 STAT1 ARCN1 WDR36 DIP2B ZFTRAF1 EP400 SEMA3A MARK2 CABIN1 FAM193B ZNF367 CHD1 MAN1B1 NR2C2 PPP1R9B LIFR FOXL1 NKTR GNPDA2 ATP11A DDX1 HIP1R TASOR2 ZNF33A PFDN5 STAU1 SRP9 LILRB3 CYP2J2 BTBD2 SLC39A8 ATR ARSJ MAGI3 SUPT6H ZNF431 PON2 PHF2 KDM5A DAAM1 GLRX2 ZNF148 SCN9A SUMF1 TUBA1A SEMA4D PUM3 GTPBP6 CCDC57 CBL TRAPPC3L ANKRD26 OGFRL1 PIKFYVE ANKIB1 NBPF11 EPPK1 KIAA1549 CCDC66 FRG1 SH3RF2 ARGLU1 PNKP VANGL1 PPIL3 FLNB AGBL5 CTCF SLC19A3 SEC24D MMP24OS SLC35A3 APOL4 AKR1C1 RAB11FIP1 UPF3B KIF16B ARHGAP11A CACNA1G FIP1L1 DRAM1 LOXL2 EXOSC7 ZNF865 NFX1 CMTR1 PLRG1 LSS SRGAP2B MBOAT1 ARG2 SEC62 LARP1 MCUB NBPF15 GTPBP1 CDKN2A TCP11L1 ZNF628 RNF19A TBC1D8
